Paper: PMC11082938
Gene lists read by software from the paper's tables and supplementary files (Rummagene). Names were converted to human gene symbols, whatever the organism studied; row order is not kept.

Column: v1.xml-Table_4-Unnamed_0
Genes (14): MAPK1 HDAC3 HDAC5 PTEN NEDD4 HDAC10 HDAC9 HDAC11 HDAC1 HDAC6 HDAC2 HDAC7 HDAC4 HDAC8
